Paper: PMC11346733
Source: Rummagene, which extracts columns of genes from supplementary tables. Genes are given as human symbols even where the study used another organism, and not in the table's order.

Column: pone.0309456.s004.xlsx-S3_Table-genes
Genes (254): A2M, ABCC3, ABLIM3, ACKR5, ACSM5, ACVRL1, ADGRL4, AKAP12, ALAS2, ANKRD18B, ARPP21, ARSL, ATP6V0D2, AVP, AXL, BLNK, BPI, C1QA, C1QB, C1QC, C1QTNF4, C7, CA1, CCDC144A, CCL13, CCL24, CCL8, CCN2, CCR1, CCR2, CCR7, CD14, CD163, CD163L1, CD180, CD209, CD24, CD300E, CD5L, CD86, CDH1, CDH7, CDH9, CEACAM6, CHI3L1, CHST15, CLEC4M, CMKLR1, COL1A2, COL4A1, COL4A5, COL6A5, CPM, CRISP3, CSF1R, CTSL, CXCL12, CXCR1, CYBB, CYGB, CYP1B1, DAAM2, DCN, DDX3Y, DEFA3, DHRS9, DIRAS3, DLK1, DNASE1L3, DNTT, DPEP3, DPP10, DTX1, EBF1, EBI3, EDNRB, EIF1AY, EIF3L, EMC6, EPX, F13A1, FABP3, FABP4, FCGBP, FCGR3A, FCGR3B, FCN2, FCRL5, FCRLA, FEZ1, FGD2, FHDC1, FIGN, FOLR2, FOLR3, FPR3, G0S2, GFRA2, GIMAP4, GLDN, GPAT2, GPATCH4, GPNMB, GPR171, GPR34, GPX3, GRTP1, GSTM1, GTSF1, H1-1, H1-4, H4C3, HBG1, HBM, HK3, HLA-A, HLA-DQA1, HLA-DQB1, HLA-DRB1, HLA-DRB5, HMOX1, HS3ST2, ICAM5, IFI27, IFIT1B, IGFBP4, IGFBP5, IGLL5, IGSF21, IGSF6, IL33, INMT, INPP5J, IRF4, IRF8, ITGAD, JCHAIN, KBTBD12, KCNE5, KCNJ5, KCNMA1, KDM5D, KDR, KIFC2, KRT13, LBP, LEF1, LGMN, LKAAEAR1, LPL, LTC4S, LY86, LYVE1, MALRD1, ME1, MME, MMP19, MMP8, MMP9, MPEG1, MRO, MS4A1, MS4A6A, MSR1, MT1E, MT1G, MT1H, MT1X, NEO1, NOVA1, NPY, NRP1, NUDT3, OPALIN, OR2C3, OXT, PAX5, PAX8, PCSK2, PDCD1LG2, PDK4, PDZRN4, PHOSPHO1, PID1, PLA2G7, PNMA8A, POU2AF1, PPARG, PRG3, PRKG1, PROK2, PRR16, PRR7, PRSS21, RAC3, RAG1, RAG2, RBP1, RGL1, RND3, RNF212, RPS4Y1, S100A12, SACK1A, SASH1, SCN3A, SDC3, SH2D1A, SH2D4B, SIGLEC1, SIGLEC12, SIGLEC7, SIGLEC9, SLC1A6, SLC25A6, SLC52A3, SLCO2B1, SOX18, SPIC, SPTB, ST6GALNAC1, STAB2, SYCP2, SYNDIG1, TCEAL2, TCL1A, TCN1, TGFBI, THBS1, TIFAB, TIMD4, TMEM98, TMIGD3, TMSB4Y, TREML1, TRIB2, TSPO2, TTN, TUBB1, UBASH3A, UBXN10, UGT3A2, USP9Y, UTY, VCAM1, VCAN, VMO1, VPREB1, VPREB3, VSIG4, YWHAE, ZAN, ZFY, ZNF727
